Paper: PMC7941529
Gene lists read by software from the paper's tables and supplementary files (Rummagene). Names were converted to human gene symbols, whatever the organism studied; row order is not kept.

Column: CNR2-3-e1248-s003.xlsx-Mixed-Unnamed_0
Caption: potentially pathogenic variants in seven genes (AKT1, CDH1, CDKN2A, ERBB2, MET, PIK3CA, and TP53) (**Suppl. file 3**)  Suppl. file 3 List of all pathogenic variants detected (.xlsx)  Click here for additional data file
Genes (7): AKT1, CDH1, CDKN2A, ERBB2, MET, PIK3CA, TP53
